Source: Rummagene, which extracts columns of genes from supplementary tables. Genes are given as human symbols even where the study used another organism, and not in the table's order.

Genes (17): PSMD1, RPS13, RPS15, RPS16, RPS17, RPS18, RPS19, RPS20, RPS21, RPS23, RPS24, RPS25, RPS26, RPS27, RPS28, RPS29, RPS5
Column: 429_2024_Article_2814.nxml-Table_1-Patient_Number; 429_2024_Article_2814.nxml-Table_2-Patient_Number

Paper: PMC11611995
